Paper: PMC11451265
Gene lists read by software from the paper's tables and supplementary files (Rummagene). Names were converted to human gene symbols, whatever the organism studied; row order is not kept.

Column: JCMM-28-e70123.nxml-TABLE_1-Gene
Genes (10): CACNA1G, CACNA1H, CACNA1B, CACNA1I, CACNA1F, CACNA1A, CACNA1C, CACNA1S, CACNA1E, CACNA1D
